Paper: PMC3891868
Gene lists read by software from the paper's tables and supplementary files (Rummagene). Names were converted to human gene symbols, whatever the organism studied; row order is not kept.

Column: pone.0085352.pdf-1-Unnamed_1; pone.0085352.pdf-2-Gene
Genes (17): CEP104, FOS, GABRG3, PTPRD, ANK2, DCLK1, ARSG, DFFB, AMZ2, RPL5, RIMBP2, CMIP, GRM8, CSMD1, SLC16A6, EVI5, CDH13

Column: pone.0085352.pdf-6-Gene
Genes (5): GRM8, RIMBP2, EVI5, SLC16A6, ARSG
